Paper: PMC7820416
Gene lists read by software from the paper's tables and supplementary files (Rummagene). Names were converted to human gene symbols, whatever the organism studied; row order is not kept.

Column: 41467_2020_20785_MOESM4_ESM.xlsx-fig6e-Fig6E
Genes (19): BATF, BTLA, CD200, CD244, CD80, CTLA4, EOMES, FOSB, HAVCR2, ID2, IKZF2, JUN, JUNB, KLF6, LAG3, PDCD1, PRDM1, TBX21, TNFRSF4
